Paper: PMC11486436
Gene lists read by software from the paper's tables and supplementary files (Rummagene). Names were converted to human gene symbols, whatever the organism studied; row order is not kept.

Column: pone.0310083.s002.xlsx-Table2-List_of_antibodies
Genes (5): LAMP2, FLOT2, CD9, CD81, CD63
